Gene lists read by software from the paper's tables and supplementary files (Rummagene). Names were converted to human gene symbols, whatever the organism studied; row order is not kept.

Genes (6): C2, C3, C4A, C5, C6, C7
Column: fonc-03-00254.nxml--Normal_cerebellum
Caption: molecular subgroup (n = 6), and normal fetal/NW cerebellum (n = 6). Eighty-four miRNAs (6**4**)  miRNAs validated by functional assay in human and mouse medulloblastomaCDK6SLC16A1SMOGLI1TrkcHES1BMI-1PDCD4KIAA0232SLC5A3TBC1D9ZFAND6MAGE-ADll1Notch1Notch2MYCCPRDX3AKTREST

Genes (14): AKT1, CDK6, GLI1, HES1, KIAA0232, MYC, PDCD4, PRDX3, REST, SLC16A1, SLC5A3, SMO, TBC1D9, ZFAND6
Column: fonc-03-00254.nxml--Target_genes

Paper: PMC3782711
